Paper: PMC4158610
Gene lists read by software from the paper's tables and supplementary files (Rummagene). Names were converted to human gene symbols, whatever the organism studied; row order is not kept.

Column: v1.xml-TABLE_III-Odds_Ratio
Genes (6): GABRB2, FOSL1, CYP2E1, ADH1C, CHRNA4, SLC6A11
